Paper: PMC4374048
Source: Rummagene, which extracts columns of genes from supplementary tables. Genes are given as human symbols even where the study used another organism, and not in the table's order.

Column: v1.xml-Table_2-Gene
Genes (11): PTX4, CCDC178, TRPC3, HPX, TOE1, ALLC, ITGA10, SLC17A4, ANK2, EPB41L4A, OR10K2

Column: v1.xml-Table_3-Gene
Genes (15): FGF4, ITGA10, ANKRD50, MARCHF8, OR52H1, DOP1B, RAB3GAP1, MOCS1, ALLC, NSUN5, HPX, ARHGAP1, CD3E, FANK1, ANKRD6
